Paper: PMC13526992
Source: Rummagene, which extracts columns of genes from supplementary tables. Genes are given as human symbols even where the study used another organism, and not in the table's order.

Column: Table2.xlsx-Sheet1-Gene
Genes (638): PROS1, UGT1A1, DNASE2, TMPO, STIM1, PLAUR, MT2A, ACOT7, AFAP1L1, PXN, DNAAF4, UCHL5, PWWP4, UGT1A6, DYRK3, ACBD5, ATP6V0A1, FAM171A2, XRCC3, DOCK4, HMGN5, ANXA3, SULT1A2, THBD, GCA, PPM1F, KLC2, KPNA5, PROSER1, DYTN, RHBDD2, ATP2B2, KLC1, UBE2E2, SPG11, FBXL8, KCP, ZFYVE9, REEP4, TRIM21, TK1, C6orf89, PSAP, LTAP1, SF1, ZNF524, IFIT2, AARSD1, SOD1, PROSER3, SLC30A6, DNAH14, SMARCB1, MANBA, VAMP4, ZNF737, ALG12, PEA15, EPB41L1, INTS6, CYRIB, HMOX2, SPATA2, CAMKK2, BRI3, GSS, CEP85, KIF22, MOV10, FABP5, RELA, CAPG, DBT, AXL, FKBP15, ANKRD30B, CERS6, WARS1, JUN, AK9, GLMP, TAGLN, SFXN2, DIS3L2, SLC15A4, ERI3, ALDH3A2, IFT43, PALM2AKAP2, AIFM1, DNAJC7, GGCX, SCEL, IFT27, URGCP, ATR, EXTL3, HS3ST4, HLA-A, EPS8, ASH1L, EMD, TRRAP, CYBC1, CREG1, MPP2, TCTN3, LPCAT3, HSPB1, NUDT22, CD164, ZYX, LRP6, ZNF740, CLN8, NDFIP1, JPT1, ACSM3, GGT1, CBFB, MBOAT2, RPS10, ITPR3, HDIP1, AKR1B10, VARS2, TAX1BP3, FARP1, RAB29, RPL29, SLC29A2, TOP1MT, ATP6AP1, SPPL2A, SYVN1, TMUB1, IFRD1, ARF1, HMGCS1, PRPF8, VLDLR, BBS9, CARM1, ABCD4, LEMD3, HDLBP, RFK, C2CD4D, XXYLT1, SOAT1, CHD5, CCNL2, PTMS, PRKAR1B, AGR2, TMEM165, DYNC2I1, MECP2, UNC119, CRELD1, TLK2, RGL2, TMEM141, NPC2, DICER1, SELENOI, HINT1, NCF2, CCDC154, RPL7A, UBAC2, AKR1B1, TFEC, HEBP1, AGPAT1, GALNS, STAG1, ASRGL1, NUP210, TSLIG1, CPPED1, ERMP1, NDRG1, PSMF1, PLOD2, SNCG, SMS, MAP4, CMTM7, SLC1A1, MARS1, S100A1, TTC23L, BRD8, ANKFN1, PSD3, TMT1A, FXYD2, ITPR2, BRI3BP, NCSTN, ZKSCAN8, STK35, CPNE1, YIPF4, S100A4, ACTB, FTSJ1, POTEJ, RTN2, SLC12A7, ZFYVE27, MUC1, CTSH, IDI1, LGMN, ALG10, THOC2, GTF2I, THOC3, SLC35B3, SLC38A7, SCLY, BOLA3, TM7SF2, PARP16, GTSE1, ITGA2, VMP1, SCARB2, PGM3, RPN2, SNX29, RFWD3, LAMP2, RPS6KA5, TMTC1, ATAD2B, CHD4, SCRN3, ZDHHC4, WAC, TPRA1, KRT38, ATXN2L, ZNF277, CPD, PPID, NTMT1, CAMK2D, RNF187, PKM, ARRDC3, FRYL, SH3TC2, PON2, RIPOR1, MED17, SCAP, MCM3AP, EXO1, TXNDC17, FANCA, SLC11A2, MTHFD2, GARIN5B, DCDC1, VPS45, CDC34, ARF3, QRICH2, SHH, BCL2L1, BLTP3A, KBTBD7, CCND1, ARHGEF7, IL18, RNF31, CSMD1, CDHR3, DCTN1, ELOA, FRMPD3, STX18, CAPNS1, CCDC126, ELF1, ZFHX4, ERBB4, SRCAP, RAB33A, BKGD, TUBB3, LBR, WBP2, DRAP1, HM13, ASXL3, SAE1, S100A2, EFCAB14, TMEM230, PRKAG2, TMSB10, FITM2, SRRM1, SPG7, C6orf120, PHYH, ALG6, QSER1, DNAJB2, TBC1D1, TOP2B, GRN, AHCTF1, H1-0, CLCC1, GPI, RNASET2, PRKCQ, ABAT, RBM23, DNM1, TUBB6, S100A6, SINHCAF, CYB561, TFPT, XPO1, ACVR1, TLCD4, IGF1R, EFNA5, SENP7, SYTL2, COLGALT2, IMPDH1, FNTB, ASF1B, RIGI, SOD3, ASB3, PRKCG, FAM8A1, CALB1, LRP5, SNRNP48, CDCA7, BOLA2B, FLYWCH1, TSPAN6, AFAP1L2, SVIP, TLCD3A, PFKFB4, FAM114A1, CD44, NFIB, RBAK, FHIP1A, MTHFD1, RFXAP, HNRNPH1, C1orf50, C2CD2L, SLC16A5, SLC4A11, UBXN8, C15orf61, UBASH3B, DUS2, CYB5B, RBPJ, CASP3, UBE2F, FBXL20, RNF121, ZIC2, NEDD4L, PRCP, TPM4, CADM1, HEBP2, RPL14, VRK3, BAZ2B, TMX2, PTTG1IP, CPEB3, SH3BGRL2, METAP2, RAP2C, RAPGEF3, TUBG1, MPI, EIF4E, ITGAE, VWA3A, KCNMA1, GPR174, PFN2, HS6ST1, MSL3, ENAH, CEBPZOS, TGFB1I1, ULBP2, SMARCA2, B3GAT3, TMEM201, IFIT1, ABCB6, AP2A2, SACK1D, PIGT, CTSV, SWSAP1, AS3MT, SLC25A39, KCTD18, DDX5, FADS1, ARRB1, NUBP1, WWTR1, TMEM41B, DNPH1, LAPTM4A, CRAT, TADA2A, SH3YL1, AAR2, RBM42, TPD52L1, HOXB4, ANKRD39, ATP13A1, STAT1, MT1E, MB21D2, TMEM192, EMC3, TUBA1C, SCN2A, CENPM, OR14K1, MRAS, PRKCE, ABR, ARL2BP, TUBB2A, CD9, SNX14, OGFOD3, TXNRD1, CRADD, CALB2, LEMD2, LRP1, SERF2, WDR46, RABGAP1L, WDR62, C19orf33, SPP1, TPM1, IGFBP6, DAD1, SERPINB9, NAGPA, GPRC5C, NDUFB2, CASZ1, RPH3AL, CAPN2, RPL18, HLA-DQB1, PARPBP, ARHGDIA, RTF2, ADCY6, CLNS1A, TNIP2, ACTL8, ARVCF, CPM, H2AC7, CPNE9, ISG15, WDCP, SMPD4, PRDM15, POLK, PLEKHA5, COTL1, FAR2, DNAH8, EIF4EBP1, TSPAN3, SLC67A1, TIMP1, LRSAM1, PRR11, SCD, AAMP, SLC35A2, SPATS2L, GALNT4, OMA1, OAF, TMSB4X, NARF, CAMK2G, TANK, MCOLN1, UFSP2, NDC1, SLC5A6, BET1, FAM114A2, GPR68, A2M, CFAP100, TMEM208, SHANK3, PLAU, PBXIP1, TRADD, CASP8, ANKIB1, SLC1A3, MMP24OS, NOLC1, NSF, MTCH1, NOS1, C18orf32, CNST, GSTO1, HOXB7, DERL2, SMARCA5, RNF181, ZNHIT2, FUCA1, PTPN11, FGD1, IFT80, PKIB, MSMP, MOCS2, TJP3, PFKFB3, SGPL1, PRPH, LIPA, ADGRL2, FDFT1, ACYP1, TRIM16, SPATA20, IFT25, AKR1C8, MAPK9, GSTM3, MEGF9, KDM6A, UTP11, CAVIN3, FAR1, KLHDC10, NUDT4B, SLC25A33, SLC38A9, PBRM1, TMEM97, B3GALT5, ZBED3, HSF1, SIX4, R3HDM4, GON4L, EPB41L4B, CARHSP1, EBP, ANO6, MID1, TMEM214, CLIP1, PIGH, SNX33, ILRUN, SFN, MCOLN3, PYROXD2, UGP2, ADAM22, CCDC198, UBE2B, RXRB, HMG20B, NDEL1, CANX, TEP1, POMT1, SH3BGRL3, PARN, H1-2, CRYAB, KIAA1549, CDKN3, UBA5, OIP5, POU3F2, SPAG11B, OPA1, SLC30A5, MTDH, FBXW8, CA2, CHRNA9, SCRN2, GGCT, MAPKAPK5, CEMIP2, ACTN2, NRM, DHRS13, KAT7, MDN1, TMEM106B, ACAT1, CLCNKB, PCNX2, ZNF747, PBK

Column: Table3.xlsx-Sheet1-Gene_Name
Genes (319): ECT2, KLC1, COPS2, SBNO2, CALR, OCIAD1, PHKB, TLN1, MYOM2, OXA1L, MCTS2, GMPPB, EPB41L3, BMP1, BLNK, USP9X, SCAMP3, CAB39, ZBTB24, TTLL13, PTPMT1, COPS8, ETF1, LARS1, SEC31A, WDR1, RHOA, RUVBL2, NOP14, CRLF1, PM20D2, TCEAL4, PRPF31, NDUFA11, CCNT1, EIF2B2, SENP6, VAPB, RTN3, HTRA1, STK38, SYCP2, RHD, EXT2, PES1, THBS3, CHAF1A, AP1M1, AAMP, NPHP1, UGDH, UBA3, LGALS3, PRDX5, ASNS, DSTN, SYNRG, CCN1, RPL13A, NARS1, OLFML2B, RPS6KA3, ATAD2, GALK1, TUBB8, FAU, GCLM, DDX23, VANGL2, G3BP2, MTCH2, ESD, GFPT1, SEC14L2, PRKCSH, DDB1, PSMD5, ENTPD5, VAT1, RBM22, UBE4A, PRPSAP2, STRADB, SOX2, LAP3, CIMIP2C, PFAS, PIMREG, TRAF3, IARS1, ZNF92, EIF3E, EVPL, NUP93, HUWE1, UBL4A, SSR4, SFXN4, PPP2CA, CHD6, TRIM21, DRG1, RAB11A, WDR44, HOXA5, CHCHD3, PPP6C, PSMD14, TIMMDC1, NAPA, TADA2B, PRPSAP1, DIS3L, PTP4A1, SYCP1, MRPL57, FYB1, ACO2, MAGED2, LYSMD2, RAB7A, USP5, ARL1, LBR, LUC7L, ACTR2, DNAJC15, ATP5PO, COXFA4, MRPS14, UTRN, CTPS1, TSKU, MT-ATP8, ZBED11, GLUD2, ITGB1, INTS6, NDUFA5, PSMF1, CAND1, PPIL1, NOL7, FMNL2, OBSL1, MCM2, DNAJC10, SEPTIN2, TANC2, PLCD3, NOMO1, ACTG1, IPO8, CD3E, NDUFB4, SET, HYOU1, CDC42EP1, BZW2, CDIPT, RPL35A, HMGCS1, TAF5L, DYNLT1, ACOT7, LAMB1, NANS, MINDY4B, PSMC3, FMNL3, TXNL1, TIMM29, TCAF2, CNP, C1orf35, NID1, IPO4, PA2G4, COPG2, UBQLN1, RACK1, PHLDB2, EIF3I, PCNA, PGD, PARD3, IQGAP2, NDUFA8, CUL4B, DNM1L, GSG1, EIF4E2, SOAT1, EPB41L4B, AIMP1, MDH1, ARF4, RAB1B, ADSS2, TKT, DNAH3, SPOUT1, ADAM10, ALDH2, EIF4B, CHMP1A, ALDOC, CCDC80, TFG, NUMB, PPA1, FGD4, PPP2R2A, ZNF354B, CDC42BPA, AIP, MED12, VANGL1, FARSA, TDRD9, HTATSF1, CTBP1, PXDN, ATP5MG, LLGL1, TUBB2B, HLA-A, ATL3, PSME3, SQSTM1, GGA3, COPS6, LTV1, TPM1, USO1, PDLIM1, PARP4, MRPL15, CFI, PSMD12, STK11, DPM1, LTBP1, SEMA3C, DDX39B, TIAM1, MAPRE2, SWAP70, UQCRQ, TTN, POLR1C, DDX28, EHD4, KPNB1, CACTIN, FABP5, KIF22, ST3GAL1, NUTF2, SEMA3B, RPL13, VARS1, IDH3B, LAMC1, DNAJB1, PCID2, NOL10, IL2, USP15, PTPN1, CPNE1, SLAIN2, UXS1, SRPX, NOC4L, PCOLCE, PKP4, FN1, HAPLN4, EPB41L5, RAB29, ZYG11A, DDX59, ELP3, PADI2, LGALS1, NDUFA13, MMP19, PALM, PLOD3, ENO3, ARIH1, PSMD4, GCN1, DYNC1LI1, AKR7A2, PCNP, CUL2, PSMC4, RER1, RRP1, SIX1, PRKCI, SLU7, UFM1, SLC3A2, KIF5B, MARCKS, UBA5, KPNA3, ATP6AP2, CTBP2, GIGYF1, MYL6, RAB5C, JAK1, HLA-B, MUC19, BHLHE40
